Gene lists read by software from the paper's tables and supplementary files (Rummagene). Names were converted to human gene symbols, whatever the organism studied; row order is not kept.

Genes (11): CYP2B6, CYP2E1, CYP2C9, CYP2C8, CYP8B1, CYP2A6, CYP3A4, CYP4A22, CYP4A11, CYP39A1, CYP1A2
Column: BMRI2018-5859415.nxml--Genes
Caption: As shown in **Table 1**  Differential expressed CYP450 genes between tumor and nontumor tissues from GSE14520 and GSE36376GSE14520CYP1A2CYP2A6CYP2B6CYP2B7PCYP2C8CYP2C9CYP2E1CYP3A4CYP4A11CYP4A22CYP39A1GSE36376CYP8B1

Paper: PMC6083600
